Paper: PMC5797455
Gene lists read by software from the paper's tables and supplementary files (Rummagene). Names were converted to human gene symbols, whatever the organism studied; row order is not kept.

Column: ott-11-609.nxml--RCC
Caption: detailed information of the selected hub genes from the PPI network is listed in **Table 4**  Detailed information of the selected hub genes from the PPI networkUBBHSP90AA1TP53PCNACSNK2A1PRKACACAV1LRRK2ABL1JUN
Genes (25): AARS2 ABCB11 CDC42EP2 DEGS2 DGKQ DNAH2 EIF2B2 EIF4A1 ESCO1 FLRT3 FOXD1 GAPDH GLOD4 HOXB6 HOXC6 NDUFV2 OR6A2 PAX9 RBBP8 RELCH SDHA SNRPD1 TC2N VPS53 ZIC2

Column: ott-11-609.nxml--Unnamed_2
Genes (23): AHR ALAS1 BSG CAMK2D DAOA DDIT3 GCH1 GMDS GOT1 HSPA4L IRF9 ME2 MOK MSX2 PIK3R3 PRMT5 PSMC4 SEMG1 SLC10A2 TENT5A TIGD2 TIMM50 ZIC5

Column: ott-11-609.nxml--Unnamed_4
Genes (23): BCAS4 CERK CHMP4B DPM1 ELAVL2 FGD1 HOXB13 INSL5 KHDRBS3 LY6G6D MAGEH1 MUC12 OGN PALM2AKAP2 PDE3A PRAC1 ST6GAL2 TLE2 WASF3 XPNPEP2 ZFP28 ZNF415 ZNF610

Column: ott-11-609.nxml--Unnamed_6
Genes (23): CLDN8 CPE DBNDD2 DDX27 FXYD1 GNG4 GPR153 IFNLR1 KLF7 KLHL34 NES PLAGL2 ROCK2 SERINC3 SLC22A17 SLC35D3 SPIN3 STMN2 TMSB15A ZCCHC24 ZNF134 ZNF347 ZNF813

Column: ott-11-609.nxml--Gene
Genes (10): ABL1 CAV1 CSNK2A1 HSP90AA1 JUN LRRK2 PCNA PRKACA TP53 UBB
